Paper: PMC7900178
Source: Rummagene, which extracts columns of genes from supplementary tables. Genes are given as human symbols even where the study used another organism, and not in the table's order.

Column: 41467_2021_21457_MOESM7_ESM.xlsx-Supplementary_Data_6-Unnamed_1
Caption: In contrast, the top-ranked GOSG enriched module, M7 (Fig. 1C; cFET p = 5.7**6**)  Supplementary Data 6
Genes (16): ARHGAP25, CYGB, LRRC61, PTPN6, LAX1, SLC16A6, LCP2, TMEM169, MRPL18, PRCD, PTPRCAP, RASSF5, TCP1, LCP1, SOX15, ZNF860

Column: 41467_2021_21457_MOESM7_ESM.xlsx-Supplementary_Data_6-Unnamed_2
Caption: In contrast, the top-ranked GOSG enriched module, M7 (Fig. 1C; cFET p = 5.7**6**)  Supplementary Data 6
Genes (44): MAL2, ITK, PTPRCAP, PRCD, LAX1, LCP2, RHOH, KRTDAP, ARSG, GNLY, ANKRD22, SH2D1A, RAB25, TCP1, DSG1, MRPL18, ZNF750, SPN, GPX2, CCL5, DSC3, GJB6, ARHGAP25, EHF, PTPN6, DSP, LGALS7, RASSF5, GJB2, TNFRSF18, KLF5, TBXT, P2RY10, ZNF831, LGALS7B, PECR, ACTR3C, XCL2, IL18, SYTL1, OSBPL10, CYGB, BLNK, LCP1

Column: 41467_2021_21457_MOESM6_ESM.xlsx-Supplementary_Data_5-Unnamed_1
Caption: gene signatures correlated with CpG sites annotated in the Illumina Infinium Human DNA Methylation 4**5**  Supplementary Data 5
Genes (812): NYNRIN, ZNF610, AIF1, MYO16, UBR7, GGT6, LYPD6, FAM178B, RAB25, AIM2, MPZL2, SPNS3, HOXD4, GALM, SACK1B, GATA2, ITK, CXCR3, RASAL3, CLEC2B, PALLD, CYTH4, GRIK2, LRRC8E, FGFBP1, ZNF595, TMEM108, IP6K3, CASP8, TRIM29, LIMD1, CCNG2, C3orf18, SPARCL1, SERPINB3, GFRA3, B2M, CCDC69, FRAS1, DTNA, EFEMP2, C16orf54, KLHL30, PDGFA, WFDC5, ARHGEF5, DNAH9, MCOLN3, SERPINF1, NKAPL, TCP1, TMC8, TRIM61, HSPB2, FSTL1, TMEM176B, IDO1, LRRC4B, LGALS7B, STAT1, SIRPG, TAP1, CD247, CLCN4, TYMP, PIP5K1B, CD8A, ABCB5, MAGEA2, IL21R, PLCB2, APBA2, DNAJA4, TMEM184A, NFE2L3, PLA2G3, CFAP20DC, LCP1, AQP3, SH2B3, ISL1, RHOH, SIRPA, SERPINB4, KRTDAP, TSKU, TMEM169, CDC50B, PTPRC, ZAP70, IRF8, JAML, RIPK3, TIPE2, SLC16A7, LRRC61, ALDH2, BNC1, CDC42EP3, KRT1, SOX15, CTSZ, XKR8, ANKRD9, RARB, TMEM204, CD48, PECR, CAPG, SPAG16, KLHDC9, SOD3, SLC1A4, KIAA0040, SELPLG, SPINT1, SLC17A9, FASLG, ABCA12, KCTD14, ADRA2C, LGALS7, NCK2, HLA-B, CCND2, SPRR1A, CARD11, ZNF347, GPSM3, LRP4, PDE9A, NR1I2, JAKMIP1, MPZ, CHI3L2, NINL, A2ML1, CSF2RB, MMP25, RAC2, EVPL, PPRC1, P2RY13, KRT6B, EPHA4, ANGPT2, GABRA5, PRDM13, TRIL, SDR16C5, FGD3, S1PR4, PYGO1, RORC, SEMA7A, POU2AF1, CASP10, LOC391322, GABRA3, GATA3, BMPR1B, NMNAT3, DSC3, ZNF660, FLT3, EFHC2, TEX15, ENC1, GRHL2, PSME3IP1, CCL20, CSRP1, KLHL34, S1PR5, XKR5, CLDN9, HSPB7, IL18RAP, SAMD9L, BCAS4, MANEAL, RFWD3, TMEM51, BBOX1, GJB2, KRT75, PRCD, IL10RA, AP1M2, SH3RF2, TSPAN10, GJB5, GNLY, GPX2, GJB3, TRPM1, CKMT2, SERPINB5, JAK3, SLAMF7, ACSF2, PPP1R3C, AKR1E2, RSPH9, GSTM1, ZNF607, GZMH, SPATA18, BAALC, CCDC8, TIAM2, PDE6G, RASSF5, IRAK3, TNFRSF1B, KLHDC7B, CD86, DYNLT5, S100A8, FAM25A, ZBP1, GJA1, KRT16, ARSI, MAGEB2, PTP4A3, KLF5, SASH3, SAMD13, NAGA, FZD6, DSC2, COX7A1, SPRR1B, JCHAIN, ANKRD22, EXPH5, B3GAT1, TRPS1, GCNT2, CD96, MAOA, EMP1, GLUL, MST1R, NHLRC4, PRF1, DDO, CCR5, CD2, LPAR5, KRT5, LTK, SELL, SIGLEC8, CYB5R2, RBM34, BST2, LOXL4, IKZF1, HLA-DPA1, EPHX1, FCRL3, MT1M, BCL6, SPRY4, DUSP10, TEX55, PLD1, SLC12A3, GNG11, CST6, MRAS, SLC7A4, B3GALNT1, ZBED2, SHB, FCRL5, TYRP1, CYGB, LTB, KANK2, TRIM2, LRRN4CL, APOL4, ABHD12B, ARSG, MAGEB1, S100A1, DDX43, PKP3, MYEOV, ZIK1, GIMAP5, HFE, GPR171, MX1, DEF6, ARHGAP27, ESRRG, RIPOR2, LY6G6C, CD3E, PRDX2, CATSPERT, MAGEA6, DOK2, RHBDL2, HLA-DOB, MT1A, FES, CWH43, OSBPL3, CD3G, RPS6KL1, CX3CL1, SOCS6, PGF, NEDD4L, NCF2, HLA-DQA1, KCNG1, TBX21, SLC16A5, ZNF280A, LCK, ARHGAP30, UBE2L6, CD8B, HOXA5, SLA, VSNL1, S100A16, IL11RA, ZBTB32, KLK11, RGS1, ZNF35, HOXA4, TRAF3IP3, GLRX, SPON2, XCL1, ZSCAN12, GZMK, SIT1, FXYD1, GATA4, GIMAP4, SFN, PDZD2, MRGPRX4, LAPTM5, ST8SIA6, EVI2B, ADCY3, EHF, COL17A1, PDE4B, CTAG2, PGLYRP4, FBXO27, ZNF713, GNAZ, APOL3, CABYR, MRPS16, ADARB1, QPCT, ZNF695, TNFSF10, C1QTNF3, ZBTB7C, SAMD3, PCDHB9, GSDMD, CNFN, ALOX12B, CTSK, OPLAH, DCANP1, PRKCQ, MGAT5B, TRIM59, MKRN3, PLXNB1, SSPN, LHX1, WASF3, CDC42EP5, AQR, PITX2, FAM24B, TREML2, LY6D, EGF, BIN1, CHI3L1, CLDN14, TRERF1, CALHM2, CTSS, TCF7, ITGB2, DMC1, SCNN1A, CCN6, TACSTD2, SIX6, GPC4, SPRY1, SLA2, CCDC88C, MEIS3, WIPF1, TPD52L1, BOC, COL22A1, TM4SF1, GAD1, CABCOCO1, RAB34, KRT6A, SLC16A3, MAL2, TMOD1, SPINK5, CD79A, SCEL, PLA2R1, HLA-DMB, KLK7, MATK, BFAR, ACAP1, CRTAM, HOXC4, EVC2, KLRD1, PRSS3, XCL2, C1orf198, TMIGD2, ACOT11, TNFAIP8, RASL10B, TNFRSF18, KRT78, IL2RB, CD27, MRPL18, NKG7, VAV3, ITGAL, S100A4, MYO1G, LCP2, PDZK1IP1, MAB21L4, CD5, S100A7A, CD24, AGT, COL11A2, MT1G, PRSS8, ZNF667, LAX1, VAMP8, TARP, SBSN, EYA4, GPX3, GBGT1, ZNF536, LY9, STX11, GRB7, OLIG2, HLA-DPB1, PSMB8, PARVG, PNMA2, DSG3, KRT6C, PLA2G4F, OLFM1, SLAMF1, ANXA8, CEBPA, AVPI1, CD3D, PLA2G2D, GPX7, TMEM144, AKR1B10, RNASE1, POF1B, TMEM200B, BIN2, TSTD1, HLA-DRA, ME3, MCHR1, PROM2, EID3, LY6E, PALMD, GUCY1A2, MYO1F, CSTA, NFATC1, WAS, IL15RA, ADGRF4, IL36RN, ZNF532, CYTIP, SERP2, SH2D1A, HUNK, SERPINE2, NXT2, PMP2, PTPN22, RASSF2, ZSCAN18, ELF4, ZNF570, DENND1C, SUSD5, MAGEA12, RPUSD4, ANKRD6, TLCD5, FUT7, ARAP3, KASH5, GPRIN3, BARX2, TRAT1, SLAMF6, RNF175, SLC16A6, CXCR6, PHLPP1, AS3MT, TSPAN14, FXYD3, SCRN1, CCDC88B, SMOX, ASPA, CASP14, CHRM1, KLK5, PCDHGA12, PLSCR1, PLEK, CCR7, WNT16, CARD16, PNOC, PSMB9, ZNF135, BCL11B, CTF1, CD52, RXRG, HLA-DRB1, CPNE8, UBASH3A, CFB, ZNF860, CAND2, ANO4, SLC49A3, TBC1D10C, GLE1, CD37, SYTL1, PDCD1, TNS4, DSP, GZMA, TMPRSS4, UBA7, P2RY10, S100A7, LAG3, LOXL3, TRIM58, KRT14, NUP210L, SACK1A, NPM2, KLK8, KLK9, SPN, RHOV, PDLIM4, BLNK, AKAP19, NCKAP1L, DENND2D, RBM47, SLAMF8, BPIFC, MAPK4, LYPD3, CERS3, CCL4, TP53AIP1, SPIB, LPXN, SACK1C, SPTSSB, CALML3, CD74, PCBP3, APOLD1, MLKL, CYP11A1, IL2RG, TC2N, INPP5D, IVL, KRT17, ANXA8L1, SPAG6, CAPNS2, PLAAT1, EMILIN1, CD53, S100A2, LTA, EPN3, NUPR1, CIITA, KLRB1, DECR1, DZIP1L, SMC1B, PCDHGB7, FOXF2, GPR173, CD302, CBLC, PCDHGA11, CLMB, KCNAB2, TMEM40, PTPN6, ZNF391, OMG, FMOD, HLA-DRB5, KLK10, IGFBP5, CLCA2, MCAM, CMBL, DAPP1, PSTPIP1, FKBP5, ANXA3, PTPRE, UCN, ZFHX4, HOXB9, BCAN, CECR2, PDZD4, TNFRSF10D, PCED1B, RNF43, IFITM1, SERPINB13, CXCL9, HCST, GJB6, CORO1A, IL18, SP140L, LY6K, MAGEA3, KLRK1, PLA2G4E, VANGL2, MAP3K20, DDR2, SLC25A38, HAVCR2, HLA-DQB1, PDE10A, APOL1, IL32, TP63, CIDEB, NPAS2, ELFN1, S100A14, L3MBTL4, TIGIT, C19orf33, PTPRCAP, HOXB2, PGM1, LDHC, ZNF418, GPR87, KLHL29, XRCC6, CTSW, SATB1, CXCL13, SH3TC1, SLC27A3, TESPA1, ZNF750, KIAA1614, DUOXA1, ATP10B, PSD4, ITPRIPL1, FABP7, OAS2, SNX20, VAV1, RFTN2, CEACAM1, TRAM1L1, COL1A2, ARMCX2, SEMA6A, CSAG1, BNIPL, ECHDC2, IHO1, SUSD1, PALM, MID2, MAGEA1, SH2D4A, CALML5, OSBPL10, FERMT3, CRYBG2, AMDHD1, CAPN14, ASB11, ICOS, GZMB, NEBL, GBP5, DSG1, ALDH3A1, ACTR3C, TMEM117, DNALI1, THBS2, MEGF10, COBL, PTPN7, APBB1IP, CA14, ARHGAP9, PCDHA12, TNFRSF9, EFS, TMEM25, GPR68, TSPYL5, RAMP1, ADAMTS4, TAS1R1, SPOCK2, RLBP1, FOXN1, LXN, LPAR1, IL20RB, CIMIP2C, CD7, CD6, RASGRF1, ITPRIP, CLEC4E, MFAP2, MAGEC2, ZNF831, MYO1B, CHL1, LDLR, PAX9, ANXA2, SP140, HCLS1, ACSL5, KIR2DL4, GSDME, PPP1R9A, SH3BP5, MARVELD2, IFI27, TIFAB, CCL5, OCIAD2, MGMT, CCL22, GPR132, ARHGAP25

Column: 41467_2021_Article_21457.nxml--Hub_gene
Genes (13): ZNF12, ZNF680, MYNN, TMEM106B, ZNF347, ZNF225, ZNF765, G2E3, PNPLA8, MKLN1, KRIT1, ZNF180, TBC1D23

Column: 41467_2021_21457_MOESM10_ESM.xlsx-Supplementary_Data_9-Unnamed_5
Caption: hub of M53057. M205 includes a nuclear pore component (NUP205)58 and a splicing factor (TNPO3)5**9**  Supplementary Data 9
Genes (2430): HFE, KCNK5, USP24, MFSD12, TPD52, KCTD3, RCC1, DTL, BAG2, CTNNB1, RNF34, SLC68A1, GADD45B, KIF18A, CCDC66, TTC33, STXBP3, PCDHB14, DEFB4A, SLC5A3, ORC1, CREB3L1, SPTB, HNRNPA1L2, GTF3C3, MEFV, SMUG1, SNX1, XRN1, GNAI3, PRKCA, GABPA, ANKRD39, SDF4, ENO1, ALG10, MASTL, KIF2C, ATAD1, PIP4K2C, NDC80, ZNF613, MXRA8, PLIN3, DCUN1D1, NKTR, SLC25A24, PCDHB13, DOCK7, IL11RA, ZFAND1, ETNK2, GPI, ATP9B, PRUNE2, NEDD4L, FGFBP2, PPP1CC, GPBAR1, SIGLEC9, DNAJB2, CEBPD, PATL1, HMCN1, ITCH, KRR1, MORC3, SMPD1, RPL10A, WIPI1, RECQL, EPN2, CAPZA1, PAN3, VMA12, ZFPM1, PPHLN1, TIMELESS, DCLK3, TLX3, PDS5A, ZSWIM3, RAB5B, GPR137B, KCNAB2, SKP1, AKR1C3, FCGR1A, IL4R, TPX2, CAPG, MTSS2, PTPN7, TRIM72, ABCA6, SDHAF4, CRIP1, APAF1, MBLAC2, GLS, CEP97, SVEP1, ZNF569, ZMYND15, BGN, SNAPC1, FHIP2A, ASCL2, LAIR1, HS3ST2, RMND5B, ZNF624, CCDC150, CD59, CTSK, AKAP10, TMEM68, RRAS, PAM16, A4GALT, CENPO, UTP25, ARF1, CDC25A, ETV7, HNRNPF, FHOD3, SSBP1, GAS2, IREB2, LONRF3, RAF1, ZNF507, PRAG1, LRRTM2, LAMP2, TAS2R5, ZNF267, SLAMF1, MBTD1, WDR62, GSPT1, CTIF, SREK1IP1, TMEM156, CGGBP1, KIAA1191, TRIM16, TSNARE1, PLPP1, LEFTY2, ABCD3, GMCL2, PNRC2, AVL9, EXO1, S100A12, AIFM1, GMFG, TMX1, CPXM1, TMEM119, TACO1, ANKMY1, NAT8, CTSZ, DEPDC4, FBXL3, HBA2, APOL1, ZNF484, STARD5, GPRC5C, ZNF449, NOL11, MAP4K4, CLEC18B, LTN1, RUMY4, CCT2, PUS7L, SPNS3, LILRB1, SPI1, MCM10, LILRB3, ZNF33A, ZNF180, GLE1, PMM2, AGTRAP, P4HA1, CTPS2, SERTAD4, HLA-DPB1, GPRIN3, ZBTB35, HLA-DQB1, ACER1, DPP3, GALNTL6, ABL1, NLGN3, HMG20A, KDM1A, MCF2, GFI1, NR4A3, YEATS4, MRPL42, CCL20, CNOT11, SNAI1, MCTP2, STAC3, TTC24, TRAIP, PIK3R1, KLHL32, RMC1, CEP44, CACNA1H, CRELD1, AHCTF1, MTURN, BCL3, VCAN, VASP, RCAN1, RFC4, CMAS, RASSF8, ARHGAP5, NYX, EIF2S3, HLA-DOB, GATAD1, CD74, CEACAM21, IFIT5, COQ2, KLF5, TWSG1, BLTP3A, BIRC5, CHUK, RCHY1, SLC10A7, GFPT2, PRPSAP1, FXN, NAA60, VCPIP1, ILF2, PIP5K1A, JAK2, SPRY4, RABAC1, THAP5, PSMB10, PPP4R3A, SPNS1, NRGN, TICRR, DHX40, ESCO1, TLE2, GNS, SCAI, STK38, ATP6V0C, GRINA, EIF4EBP1, ATP4B, IFT81, GSE1, TMEM54, MYO7A, TRIM23, PCGF6, MCL1, SEC23IP, ZNF446, INTS2, TCEAL8, RACGAP1, CSTF2T, AOPEP, METAP2, FEM1B, FHIP2B, XYLT1, GIPC3, OSCAR, EGFLAM, PBK, TSPAN1, DENND3, CCDC39, VMA21, GPRC5B, VPS33B, SUN2, PIKFYVE, TRPV4, XRCC4, AP1AR, TAF9B, ZNF525, PODN, ZDHHC16, ITGA11, FAM221B, MYO18A, VMO1, ANXA1, DDX31, WNK4, GNL2, C2CD4D, ATP5ME, ARRDC3, BRCC3, ANAPC4, NAALAD2, SOX4, C1D, NCAPH, EPM2A, DKC1, WAS, VBP1, PRIM1, AFAP1, CARF, HIF1AN, NSL1, HSD17B11, FST, STAMBPL1, RFTN2, DNTTIP2, ICAM3, SH3BGRL3, PPM1A, LRRC25, MAP3K19, KIT, ZNF284, STAG2, ARL14EP, CRBN, FETUB, IWS1, HBEGF, CD14, BEST1, GNB4, MFHAS1, CHPT1, PTP4A1, LGR4, PRKAR1A, ZNF142, TOP1, NDUFB10, HLA-DRA, SUV39H1, TARDBP, VEZF1, PGM1, RIBC2, IDH3G, PGK1, GAA, CCL5, FMR1, LYL1, ERO1A, SH2D3C, FAM217B, PYM1, PPWD1, PTCD3, ARHGAP21, ZNF283, GMCL1, NLRP10, TJP1, MICAL1, SLC35A4, BICRAL, MBTPS2, CAVIN4, AURKB, FASTKD2, ACBD5, SF3B1, PTP4A2, TAPBP, ARHGAP12, CLK3, RLF, FRMD6, RPS4X, FAM20C, TMEM268, CCDC50, SIGLECL1, ZNF512, GDI1, ATP6V1C1, RNF170, SCD, COL23A1, FAM8A1, CCNT1, SERTAD2, RAB3GAP2, APRT, DUSP4, NFKBIA, E2F7, GBP4, PGAP1, DR1, ARHGEF39, UQCRC1, MVD, UPP2, CCL25, YAP1, KCNIP4, OVCA2, ZNF443, CLDN2, POLK, PALS1, SREK1, CNR1, ZNF616, CSF1, PREX1, SVIL, SH3BP5, SEMA6A, ARL13B, THBD, CDK5R2, KNOP1, PABIR1, TIGD4, KIF3C, TRIM39, RMI1, PLSCR3, PDIK1L, PLAA, COPB1, H2BC21, GDNF, HLA-DRB1, DENR, ARL8B, CDO1, SRSF10, TSPYL2, SCARB1, TGFBR2, MRPL18, S1PR3, ASGR1, ZXDB, PWP1, SLC2A4RG, UBE2C, MYSM1, AKAP6, DTYMK, PGP, LIAS, AGL, ATP5MK, DDX3X, NACC2, SENP1, GHITM, CHST6, ALAS2, CAMSAP2, TAF1D, LILRB2, CEP57, LAPTM5, CNIH1, SYN1, SPA17, GUF1, ENOX2, NMRAL1, ZBTB1, MYO5C, HHAT, ATP1B2, LEO1, DLGAP5, ODF2L, RAD54L, ABCE1, RCOR3, CNGA1, SLC52A2, CLDN14, MAN1A2, PAXBP1, RBM44, ZNHIT6, COMMD5, SEH1L, PLSCR4, PPP3CA, IKZF5, COQ6, KLHL17, HSD11B2, RPL3, RUNX3, ATP1B1, ZFP69B, NCDN, ZCCHC24, CELF2, INO80C, ATP12A, TBC1D10C, ALAS1, GPR171, GPC4, PRSS23, SGO2, FABP7, TRAPPC8, ZNF546, FKBP7, TOMM70, SPACA3, PXMP4, TMEM192, GRIK3, ZNF510, BTBD1, CSRP1, BCL2L2, IER5L, FAXC, NUTM2G, SLC6A17, PSMB1, SFXN2, IPO7, ASAH2B, FAM193A, SGO1, OXNAD1, SMARCAD1, LACTB, PTPN6, PKN3, TYW3, PRRX2, LAMA4, VPS13B, ZNF681, ZC2HC1A, GATA2, CD3E, TYW5, EID1, PHYHIPL, ADAM10, HMGB1, NEMP1, KBTBD2, MRPL46, SMC3, CENPL, CD72, COPE, IL18BP, CCDC22, JMJD1C, ZNF213, PECAM1, MTLN, MEIS3, PCSK1N, SRA1, PAEP, RPL5, GOT1, DNAJC8, DRC1, CLEC3B, CHRD, PLAU, DNER, PALB2, ZMYM4, PGAM4, PPAT, INAFM1, TFB1M, PLVAP, PACRGL, ZFP30, CAPN7, ZNF844, PRDM15, NFXL1, LIN7C, NKRF, SIGLEC10, C15orf61, MMP3, LHFPL6, BFAR, ARL4D, KCNE1, REPS2, MAP4K3, HK3, NME6, CTNNA1, BCL9, DIXDC1, STRN3, CENPI, PSMA7, FIRRM, VPS18, CYP21A2, PRMT3, CLTB, ORC5, H2AC18, PLK1, TMEM106B, DHRS3, MTCP1, ERCC6L, USP53, SMTN, DIAPH2, DNPEP, GSG1, SUPT16H, MINDY2, FLVCR1, RHOT1, MGP, AMY1A, USP12, BBS10, APP, AACS, PSME2, NNMT, C10orf88, TMT1A, ACSL3, PPP2R2B, STX11, TAF4B, MYDGF, SIPA1L2, THAP9, ZBTB41, HSP90AA1, MIA2, CRYL1, ZCWPW2, GLB1L2, MTMR6, CCL4L2, CHM, MPC1, SS18L2, POC1A, RUFY2, CEP120, MARVELD1, ZRANB3, PTH1R, PRSS53, ZEB1, FECH, PSAPL1, HLA-B, GPR63, IL3RA, RASL11A, ZNF570, MAPK4, GABRB3, PMEL, BOD1L1, BCAT2, EEF2, SEMA3F, EIF2S2, NAPG, COPG1, ISOC2, ZC3H7A, CAV1, TET3, GMFB, GRID1, LAP3, CGRRF1, ACADM, TCN2, OTC, RHBDD3, H2AZ1, GSTO1, OBI1, PLAT, GNLY, EPHA4, ID3, MAU2, CISD1, KLHL24, PKN2, ERG28, ARG1, MYO16, PIK3R5, ZWILCH, PALM, SAV1, ZIC2, RBM7, ZNF451, ZNF567, ATP8B1, DHX36, ENOPH1, ZFYVE16, IFT74, MTPAP, CNIH3, MBTPS1, CATSPER1, ACADS, CRISPLD2, CST3, CCNJL, NXT2, COMMD8, ANKRD9, EPHX4, HGH1, AGPS, USP9X, PHTF2, WDR43, ADNP2, ARHGAP27, RRP15, CHEK1, DNAJB14, METTL22, CDC73, BRD3OS, IGFBP6, RAB32, ARL5B, RIMS3, FANCM, CIBAR1, RADX, PDCD10, CD68, CDC6, TBC1D17, DCXR, SCARA3, PARD6B, SMAD1, CLSPN, MEX3C, ARHGAP9, LAMB1, ARID3A, RUMY1, GXYLT1, CHIT1, SLC15A4, APPL1, ZNF81, RBM12B, USP5, C5orf15, RAD51AP1, HTATSF1, KEAP1, ZNF674, PPP1R21, OGFOD3, ZWINT, LCMT1, METTL18, RGS9BP, KCTD18, MBOAT2, TRPM7, BTF3L4, ALG2, MATCAP2, ZCCHC7, CALD1, APOB, RFK, DEDD2, TXNL4A, LIN52, IL36R, TET1, FASN, DCAF10, ZNF548, NUCLEOLIN, MIGA1, SHOC2, INTS9, RAD18, LRRC75B, SLC3A2, RERGL, CCNB1IP1, SMG8, HIC1, BCLAF3, MLLT10, H3C14, MAP3K1, HELLS, BTNL9, TMEM67, NT5C1A, ZNF132, USP36, GDF6, POLE4, LURAP1, ZBTB33, KLHL25, PLEKHA5, HAUS3, SACM1L, LPCAT2, MCMBP, INPP4B, CYTH2, DIPK2B, LRPPRC, STT3B, ZNF555, MZT1, GALNT4, LILRA3, C6orf136, ZMYND11, TRMO, MSRB1, ACSS3, CYTH4, USO1, TYMP, TMBIM1, MMGT1, IFT88, BICRA, ARL1, SSR3, CENPF, MANBA, RBFOX2, ITGB3BP, EIF3A, LAMA1, IGF2, PTS, ANKHD1, ROBO4, KCNG2, ZNF843, SUSD6, CCDC91, AADAC, CYBB, ABCA13, ZBTB24, TSR3, CENPA, ZMYM1, KNTC1, SIKE1, SLX1B, SKA1, NCAPG, CAD, WDR6, FAM110A, LRP3, SKA3, FUT1, ZFPL1, REDIC1, ASB7, SOAT1, RFC5, FGL2, ZC3H12A, GZMH, YPEL5, KNSTRN, DGKG, SOCS1, CRLF3, PRIMPOL, TOX3, TMEM185B, RPS6, GPR37, CTH, ITPRIPL2, PPP4R3B, PARD6G, USB1, PKM, BLZF1, KLRF1, MAP6D1, TIMM8A, LRRFIP1, RASAL3, SLC27A3, HEATR1, ZNF43, WDR11, SPATA2L, NBN, ZNF519, WDR53, GLG1, MYLK3, TPPP3, THEMIS2, ARSJ, F13A1, NEDD1, TRMT11, ZNF423, SLC26A6, PTER, ECRG4, STARD13, EYA2, TAF2, NTN1, ZNF420, CDC42, TXLNG, SAC3D1, BLM, RANBP3L, DRG2, FOXM1, DPP9, RAB28, TADA2A, GZMB, MAPK11, ELMOD1, PXMP2, GRM2, CDA, ZNF467, AIM2, STIL, AJAP1, UTP11, REEP4, ERBB3, L2HGDH, YTHDF2, CDKN2B, AP2S1, PDE5A, CIT, ZNF429, EYA3, ZNF699, EPS15, IL4I1, WDR75, RPS18, DLG1, WDR3, ICE2, BIRC2, COPS2, PRELID3B, VWA8, CDC16, ALX4, NSD1, PPP1R12A, PSMB7, ASB8, SCAF8, HS2ST1, KLHL23, TBCE, TSNAX, UCN2, PSMB8, CHMP1A, ANKRD49, ZNF277, ABCC2, DHX15, ZNF791, SLC39A9, TSPAN18, EBP, SNRNP25, KIF5B, SLC7A7, ZMYM6, SAMTOR, GPC1, MAD2L1BP, PRDX3, EGR1, OLFML3, PLEKHM1, SMARCA5, PITRM1, RGS19, NOTCH1, MRPS22, HROB, ATP6V0D2, GTF2H1, TIE1, FBP1, SLC7A2, LZTFL1, COL22A1, FKBPL, SASS6, NPDC1, ZNF181, LAMC1, FGD3, UEVLD, UPF2, IQCK, MTFR2, YAF2, API5, MPHOSPH8, MMP8, RAB11FIP2, TEN1, GTPBP1, MELTF, NXN, CAPNS1, MED17, GFOD1, CNOT8, KLHL18, FAM133B, FUT5, UBE2T, RDX, IGFBP2, ACADSB, TNFSF12-TNFSF13, UTP3, SYT12, ATP6AP1, RAI2, SOX18, LST1, ZNF441, DDX50, TRIM33, BCAM, DIS3, SGSH, ZMPSTE24, KTN1, UGDH, SMOX, XPNPEP2, ZFC3H1, TAX1BP1, GJA4, MED13L, IKZF2, CDCA8, ENPP2, LRRC1, ATP11A, CMPK1, KPNA2, NUDCD1, PIBF1, MICU2, C1QL4, IL13RA1, SIRAL2, JAKMIP1, KRT83, SNX9, CEPT1, NOP58, MAPKAPK5, ARHGEF6, GSTCD, ID1, KIAA1586, HARS1, KIF27, MRPS35, CD48, TOMM20, HYAL4, DEDD, VCX2, GSS, SGF29, HLA-DMA, CDKN2A, MED14, MAD2L1, UPF3A, SNX8, ANO6, ZNF627, LIPM, RNPEP, MVB12B, NGF, BDP1, NOTCH3, BDKRB2, SLC11A1, BRWD3, TRIQK, CD8A, CNN1, ARHGAP19, CCDC121, TMEM33, LLPH, GPT2, ID2, TMEM184C, NRAS, LIN9, FAM149B1, MSANTD3, TKT, ZNRF1, COL19A1, ITGA2, SMNDC1, TAS2R4, HNRNPR, PRIMA1, EDEM3, ARL6IP6, ZNF91, PSPC1, UBE3A, SMG1, XRCC2, FSD1L, CDKN2C, PGAM5, FAM209A, KCNC3, CPEB3, RAB5IF, USP48, TTK, TOX2, SEC14L5, LOXL1, RPS12, DPY19L3, HLA-DMB, LTAP1, ZNF816, GIN1, PSENEN, DBT, PLK2, TNPO1, COPZ2, RNF114, LAMC3, ABCA8, ASB11, CDC42BPA, CCL3, TCF7L2, ZNF230, NCF4, KLRD1, IPMK, PPARD, ANAPC1, TNFAIP1, PSEN2, CDKN2D, RNF13, MYO19, GNPNAT1, MXD3, PRRG2, CREBZF, TBC1D10A, RPL12, COX5A, FAM91A1, DNAAF2, TMEM37, ESAM, MYPOP, TICAM1, PHF2, OCIAD2, BLOC1S6, ECM1, PODNL1, CASP9, MTDH, MYLIP, PSAP, TRAM1, XPO1, SH3GLB1, WBP11, CLEC14A, WDR76, SIRT2, COX4I2, DDX18, NGFR, RASA2, HELQ, POC1B, POLE, VCAM1, CD3D, DYRK1B, GOLT1B, USP46, KCNC4, MRPL9, TBP, PCNP, LPAR1, DDT, SZT2, SRP9, RASSF4, PTOV1, CSGALNACT2, HSPA14, SLC16A6, SLC7A4, UTRN, TMEM167A, LCE6A, PSTPIP1, SEC14L2, DEK, SLC30A9, MICOS10, MGAT3, TBX22, LTBP1, SH2D2A, MYO1G, SLC16A3, MRPS30, PARP12, ZFX, ZNF354C, TUBB4B, PTGER3, SBNO1, RTCA, CCL3L1, ENSA, PNPLA8, SDC2, MRPL27, TMPPE, ADCY2, SLC29A3, BDH1, SEMA4D, MIS18BP1, TSTD1, COXFA4L2, DCAF17, RHOQ, SCYL3, EVI5, CIITA, FFAR2, CLTC, BUB1, ACTBL2, COMMD2, KDM6A, ABCF3, MYO1F, CMTM6, SLC26A5, USPL1, HNRNPA1, UBN2, TRIM63, CDH23, NAA25, DCHS1, COQ3, CYB561D2, RPL7L1, PPP3R1, MRPS18C, KIF19, ZNRF2, SLAMF8, ESPL1, SECTM1, NOC3L, UBE2D3, PPFIA1, ZNF658, PSMA5, POLG2, ST6GALNAC6, GFM1, PCK1, ELOVL2, TMUB2, SNRPD3, PRMT8, NUP35, DNAH9, PYGM, USP8, SEC24B, TBC1D15, MCM6, ZNF143, C11orf58, TRAPPC14, C1QC, MFAP2, FCRL3, SOS2, ADAMTSL5, HAVCR2, THAP1, BRI3BP, TNIP1, PARK7, HPS4, FBXW4, PODXL, ATL1, SPIRE1, ACTL6A, ARMC1, XPO4, AZI2, AKT1S1, PLCD3, SH3PXD2B, HAUS6, TEF, DUSP10, TRMT1L, ZDHHC6, HSP90AB1, DCK, ZNF518A, ZNF430, KHDRBS3, BBLN, SERPINB9, BORCS8-MEF2B, CALHM3, MRPS23, SMAD4, CIRBP, WWP1, WRAP53, EXOC5, SIGLEC7, ZNF572, ZNF25, LARP1B, SRC, CDCA3, EIF1AX, IFRD1, ABRAXAS2, KHDRBS1, COIL, HSD17B4, FBXW12, HLA-F, PSMD4, BMI1, CUL3, DCAF16, ESF1, XPOT, CTDSPL2, MMAB, PRELID1, KCNMA1, ZNF664, LMX1B, NREP, TMTC3, ABCB10, SNAP25, TMEM127, MAOB, TMEM176B, ACTA2, CD34, SPAG5, TES, CEP290, PPIP5K2, CTBP2, NELFE, KIF20B, EPS8, BCL2, FGF2, L1CAM, ACSS1, ETAA1, TINAGL1, PLEKHF2, ARPP19, TWF1, WAPL, B9D2, WAC, TRDMT1, SPAG6, ARRDC4, RABGGTA, GPR160, TMEM106A, PPP1CB, SP3, C1orf162, ANGEL2, SLC35A3, CAVIN1, ACACA, HLA-DRB5, FIP1L1, GADL1, KIF23, TP53I3, RFXAP, UTP18, EEF1A1, EIF4H, HID1, NCOA1, BCAP31, BMPR2, SPPL2B, GGT5, SYAP1, ARMC8, PSTK, ZNF24, ARFGEF2, TCAF2, ACVRL1, NOPCHAP1, BHLHE41, AMPH, SPRED1, CYP39A1, SEPHS1, NF2, ADAMTS8, RCCD1, TPR, GNG12, SPDYE6, TRMT44, TMTC4, PUS3, ORAI1, ATP6V0B, GSDMB, CAMK2N2, MIX23, VOPP1, ABI3, CNTLN, RAB1A, TMEM176A, CDNF, RAD51, RNF112, WASHC4, HSPA13, CEP95, PRP4K, ACTR6, CCDC47, POLE2, E2F1, NFIX, LAG3, GPR34, UCHL5, OXCT2, GTPBP4, CBX3, EIF2S1, PTEN, ANK3, ZNF800, CLDN12, NDUFAF4, THOC2, SEPHS2, DTX2, SNRPA1, NUP54, MSX2, CCNF, ZNF100, P2RY6, ZYG11B, TACC3, CCDC138, PML, RYK, RIOK3, PLCB2, CEP55, SLIT3, ST8SIA6, MAP3K9, SLC22A17, BBS1, ELF1, EYS, SGSM1, LOC728392, TIMP2, ZGRF1, BRIX1, ZNF654, SPNS2, TMED7, PARL, ZBTB10, ZNF619, SNX11, OTUD4, LGALS8, SERPINA3, B3GNT4, ST13, USP38, GALNT12, HAPSTR1, TRMT10A, ALG10B, AOC3, POLR2B, BPNT1, TRADD, MSRA, WIPF1, SNX6, ARRDC1, CAND1, CDCA5, WDFY1, CILK1, SMAD7, SIRT7, BUB1B, ZBTB46, RHOU, LRIG2, ZNF684, TFAM, UBE2F, CDC27, TBC1D2, ZNF268, ZNF135, NQO1, BACH2, BCAP29, NANP, LHFPL2, CD28, DOCK4, PNN, PTGIR, SLX4IP, AMDHD2, MRPL30, PYCR3, ZNF550, KIF14, ZC3H15, ZNF79, GLRX2, CD109, MAPK7, TBL1XR1, CKAP2L, CHAMP1, ZNF493, MCUR1, UFM1, GNAI1, NFYB, VWA1, ZNF396, SYF2, ZNF14, KIAA0513, TOMM22, BMS1, TMED2, NUF2, USP27X, ADH1B, PLK4, OSBPL8, ERCC1, RNF138, NSD2, CUL2, SEC23A, RABEP2, CDCA2, MAST1, SPAST, GNGT2, NUAK1, MTRF1, MAP2, SLC2A5, FLG, CCDC159, CDH3, QSER1, GDPD4, TIGD2, RSL24D1, RCBTB1, PCYOX1L, GRIN3A, EFCAB7, RAG1, HYAL2, F11R, CSF3R, SUZ12, MCM9, NHERF1, EEF1AKMT2, MEF2C, SRSF11, NEK2, STX18, HCFC2, RNMT, IGFBP4, METTL14, SLC29A2, PLAAT4, FRAT1, CDC42EP5, MAP1A, ZNF585B, DDIAS, FOXN3, ATF1, PILRA, IRAK4, NSD3, KDR, RGL4, NME1, GRK6, APOBR, UQCRHL, HLF, TTI1, TRIP4, METTL25, MT1X, MRPS6, ZNF530, SOS1, SHPK, BORA, ST6GALNAC5, SYT17, PLCE1, ANKRD36B, CHMP2B, CRY1, AHCY, RAB33B, PPP1R15B, CTCFL, TROAP, ZCCHC4, DUSP22, RBM12, ZBTB34, RAD54B, CUL4B, ARHGAP11A, SIRPG, AZGP1, GRPEL1, GSTM5, DTNBP1, AIF1, TTC28, CCDC112, MAP2K3, TMOD1, SRSF7, WASHC5, GDI2, ATPAF2, SLC24A3, SNCB, NDUFB4, BLOC1S5, ELP3, SERPINA1, TBK1, SLC20A1, TOP2B, C2orf69, LATS2, TSPAN10, HSH2D, SMC6, MATN2, CDK20, GPATCH2, MCMDC2, PLEKHM3, RBM15, YPEL2, IVNS1ABP, RPL4, PCDHAC2, LRRN3, ANKZF1, TRIL, FIZ1, KIAA0040, LRP2, DDI2, ACTR3, IFI27L1, ZZZ3, USP13, RICTOR, VAMP4, CCRL2, TSGA10, MSH2, NUP214, ATP11B, MELK, ZSCAN20, TRPM1, TIAL1, NCF2, PIK3CD, KIR2DL4, IQSEC2, THUMPD3, AADACL2, MKRN1, MEF2A, CCP110, KLF6, ALOX15B, ZBTB14, TMEM123, CCDC85C, PLEKHA8, KIFC1, PPP4R2, GRSF1, DDX59, GABRR2, GTF2H3, ZBTB6, RPS6KC1, LENG1, STUM, KIF26A, ATP8A2, ACKR3, PKHD1, MAP3K2, MVK, GALNT1, ZFR, MED27, CDK1, KAT8, SRFBP1, PHF3, RPAP3, GLI1, PDGFRB, HSD17B6, OLFML1, GNPDA2, PTGES3, IFNLR1, ZFAND4, H2AC20, NOSIP, INTS13, CENPH, RAB8B, ACAA1, SERINC2, NUP160, CDC42EP2, UTP20, MAPK9, TMEM138, MTF2, PLAUR, TMPO, EDRF1, HCLS1, NDRG1, SPRYD4, ERRFI1, TASOR, SIL1, TBX15, TAFA2, ZNF257, IL18RAP, KHSRP, GARNL3, LRRC46, CCNG2, BTBD3, CNN2, OXSM, ABTB2, ZNF136, ERCC4, FLRT1, TANC2, BCL2A1, TRIM32, EFHD2, LBH, LILRA6, ZNF644, ACSBG1, JAM3, TLR7, PMS1, HAGHL, CFAP97, KCTD16, UBL4A, GPATCH11, GLP1R, POMP, CREB5, CMTM5, SPOPL, PDGFA, DNAJC6, EGF, ARHGEF15, KCP, FAF1, IMPACT, MRPL28, TLK2, ECHS1, CYBC1, SLC12A3, NFKBIB, SDE2, HK2, NUFIP2, OPRK1, VPS26A, TOMM34, TRIM13, ARRDC2, EIF4EBP3, NFAM1, GNG2, GPN3, GMNN, ZNF280C, GULP1, HES6, ATP11C, SYNE1, RNF214, NKD1, NRIP1, HSPA2, TSFM, DIP2C, VPS33A, USP33, BCAS2, E2F6, TTC17, RBM20, PNPT1, PTX3, DONSON, MND1, CC2D2A, MRM2, TACR2, BOLA3, GARIN5A, CCT8, RNF6, GALE, PSMC6, COL5A2, RAP2A, CCDC110, AKIRIN1, SFMBT1, RPP40, RBM42, CPAP, ZNF765, FAM81A, DCP1A, NAP1L1, APOBEC3F, PRPF40A, NMRK2, SLBP, LRRC37B, FRS2, TRIM37, GLMP, APOC2, PTPRA, CXXC5, KCNG1, SMIM12, PRDX1, KCNQ1, SLC30A7, ACD, NEK4, HMGB3, SIRT1, POU3F1, MIB1, SCG3, IPO5, BTAF1, ZNF766, PRKAB2, ROPN1B, ALG11, TRPV2, OSBPL1A, SNAP23, STON1, UBL3, PFKFB4, LCE1A, ZNF554, JCAD, HDAC7, MAP4K5, MIER1, RABEPK, GUK1, PRPF39, PRF1, MN1, ROCK1, ELL, TMEM171, FNDC8, ARMCX1, SERPINA12, EGR4, CSF1R, TGS1, DRC3, NFS1, SIX5, SCRG1, ANKRD26, PTPN4, CD163, IGFL3, ATP13A3, DDX1, SPDYE2, ITGAX, ASNS, AHCYL1, SLC37A1, RGPD4, SCYL2, ABCD1, CCNE1, LRRC40, ANPEP, DUSP2, KLRK1, FOXO1, NRXN2, CARHSP1, TADA1, EIF4G2, CNP, ZNF385A, C6orf47, SH2B3, YDJC, PDZD2, DNAJC12, THBS1, TESPA1, FAM204A, TMEM234, RFC1, SLC12A7, ARIH1, PRC1, UTP23, OIP5, TYROBP, TUT4, DERA, CD248, PSMB6, MSR1, DYRK3, HDAC9, SRBD1, CCM2, C1QTNF2, ZKSCAN2, BLTP3B, USP6, GPR85, METRNL, PARVG, ENTREP1, SDK2, ADSS2, ZNF566, ZCRB1, DCLRE1A, C11orf52, NAV2, CXCL3, CCM2L, KCNJ11, RPS23, ZNF182, SLN, VENTX, SORL1, MGA, CD7, WBP4, RARRES2, THY1, MCF2L, UBL5, NOLC1, HSPD1, TECR, RHEBL1, MATK, GJC3, CD276, MSH6, UVRAG, USP1, ZMYM5, PTPN20, PPCS, SRP72, SLC8B1, KLF2, ANKLE2, UBC, AK2, TSLIG1, ARMC5, KLK4, ABI2, FIGNL1, RARG, PTPN11, GOLGA4, SH3GLB2, C9orf72, SLC4A1AP, COL26A1, RPS5, SLC45A1, TM6SF1, ASXL2, PHF1, ZNF250, NES, LCE1F, FZD7, LITAF, PGLS, ZNF689, CD300A, TAB3, TRIO, ROR2, CEMP1, PTPRZ1, ABRAXAS1, VAMP5, FREM2, TIMP1, BOD1, CDH5, RALGAPA1, CDC14A, TRUB1, SLA2, HPS3, CCDC102A, PBX4, ARHGAP23, CCN2, PDCD2L, KIAA1328, USP25, DEPDC1, CENPW, CDK17, PARG, GP2, INCENP, INTS6, COX7A2, NCKAP1, FHDC1, GGNBP2, HLA-DPA1, MIF, PIGQ, MITF, NAA30, SLC7A5, BAG1, PHF6, LY86, GFOD2, YME1L1, ZNF124, MYOM1, PDE7B, ITPKB, MTBP, GNA13, HEATR5B, FBXO48, FBXO28, TMEM102, AXDND1, ARL15, MYEF2, CSPG5, CEBPZ, PAQR3, SDHA, MSANTD1, GPAM, MOCOS, CCNB1, SAMM50, NRG1, MEAK7, SNX7, UBE3C, SERTAD1, BLOC1S3, IMPG1, FOXN2, ZCCHC17, MAPK8, TP53I11, GNPTAB, ELMOD2, KNL1, HNRNPA2B1, MXRA7, CXCL12, PDHX, CAV2, GAS7, GNL3, CDC20, PDLIM7, ZBTB7A, MED30, TTYH3, BIRC6, C3orf52, AIMP1, CXorf38, DNM1, DARS1, ZFP36L1, PCYT1A, PTPRH, SSX3, FAM162A, BTF3, ANKRD13C, CXCR6, SUV39H2, HEG1, KCNH1, ARID3B, C4orf46, ZNF620, MAEA, SNTB1, KHDC4, SHB, ATP5PB, KLHDC2, GLMN, AFAP1L2, LIN54, KIF11, SDAD1, ZNF668, FLRT3, OCIAD1, ATL2, RETREG3, ACOX3, TFRC, MYO1D, SWT1, NAA15, JAK3, ZNF280D, POLI, KIF15, PRDM16, CYP1A1, ZRANB2, EPC1, AURKA, POPDC3, CD2, ATM, C1QA, TAF1A, FCGR3A, SLC35D2, C11orf21, WWC2, C2CD5, TIPIN, PAK3, ZNF184, SMG6, CYFIP2, CYRIB, FAM78B, RPS6KA1, EME1, LRIF1, RWDD3, PIGY, PRNP, TRMT13, PRAME, SERPINH1, PBRM1, ZBED11, PKMYT1, GTSF1, TASP1, TMED5, RIT1, SPRING1, C2CD4B, RNASEH1, RBM26, SOCS3, ZNF20, ATF2, HNRNPLL, ZNF678, MAP3K6, TAF1B, SPG11, TTC21B, TECPR2, USP16, POU4F1, DOCK6, GPALPP1, TTYH2, RIMBP3, RPL17, NKG7, PDCD4, PPM1H, RPL37, SDHB, SCOC, ADAM28, KLHL28, OTUD7B, TMEM38B, MTX2, FGD5, ACTR2, WDCP, CDK2, NUP133, SQOR, KLHL14, HAPLN3, RPAP2, LETM1, CAVIN3, ZNF821, LYSMD3, TNFRSF21, ZNF749, SNCA, SCO1, TIAM1, CREB1, HAMP, ZBTB21, TAF1, LIMK1, MOB1B, PIK3R3, UBTD2, AP3M1, HAT1, NUP58, BDKRB1, LARS2, LIPN, RBBP8, CNGB1, STK38L, PPP2R3C, ARC, ETFDH, NOA1, DNAJB11, QPCTL, NKD2, BIN3, ERN2, PPP2R1A
